Paper: PMC9107277
Gene lists read by software from the paper's tables and supplementary files (Rummagene). Names were converted to human gene symbols, whatever the organism studied; row order is not kept.

Column: 12885_2022_9524_MOESM2_ESM.xls-Sheet1-A_total_of_1710_immune-related_mRNAs_were_identified
Caption: A total of **1**  Additional file 2. A total of 1710 immune-related mRNAs were identified
Genes (1355): A2M ABCC4 ACKR1 ACKR2 ACKR3 ACKR4 ACO1 ACTA1 ACTG1 ACVR1B ACVR1C ACVR2A ACVR2B ACVRL1 ADA2 ADAR ADCYAP1R1 ADIPOQ ADIPOR1 ADIPOR2 ADM ADM2 ADRB1 ADRB2 ADRM1 AEN AGER AGRP AGT AGTR1 AGTR2 AHNAK AIMP1 AKT1 AKT2 AKT3 ALB AMBN AMELX AMH AMHR2 ANGPT1 ANGPT4 ANGPTL1 ANGPTL2 ANGPTL3 ANGPTL4 ANGPTL5 ANGPTL6 ANGPTL7 ANOS1 ANXA6 AP3B1 APLN APLNR APOBEC3A APOBEC3C APOBEC3F APOBEC3G APOBEC3H APOD APOH APOM AQP9 AR ARAF AREG ARG2 ARRB1 ARTN AVP AVPR1A AVPR1B AVPR2 AZGP1 AZU1 B2M BACH2 BCL10 BCL3 BDNF BECN1 BID BIRC5 BLNK BMP1 BMP10 BMP15 BMP2 BMP3 BMP4 BMP5 BMP6 BMP7 BMP8A BMP8B BMPR1A BMPR1B BMPR2 BPHL BPI BPIFA1 BPIFA2 BPIFA3 BPIFB1 BPIFB2 BPIFB3 BPIFB4 BPIFB6 BPIFC BRAF BRD8 BST2 BTC BTK C3 C3AR1 C5 C5AR1 C5AR2 C8G CACYBP CALCA CALCB CALCR CALCRL CALR CAMP CANX CARD11 CASP3 CAT CBL CBLB CBLC CCK CCL1 CCL11 CCL13 CCL14 CCL15 CCL16 CCL17 CCL18 CCL19 CCL2 CCL20 CCL21 CCL22 CCL23 CCL24 CCL25 CCL26 CCL27 CCL28 CCL3 CCL3L1 CCL4 CCL4L2 CCL5 CCL7 CCL8 CCN1 CCN2 CCN3 CCR1 CCR10 CCR3 CCR4 CCR5 CCR6 CCR7 CCR8 CCR9 CCRL2 CD14 CD19 CD1A CD1B CD1C CD1D CD1E CD209 CD22 CD244 CD247 CD28 CD320 CD3D CD3E CD3G CD4 CD40 CD40LG CD48 CD70 CD72 CD74 CD79A CD79B CD81 CD86 CD8A CD8B CDC42 CDH1 CDK4 CDNF CELA1 CER1 CETP CGA CGB1 CGB2 CGB3 CGB5 CGB7 CGB8 CHGA CHGB CHIT1 CHP1 CHP2 CHUK CIITA CKLF CLCF1 CLDN4 CLEC11A CLEC4M CMA1 CMKLR1 CMTM1 CMTM2 CMTM3 CMTM4 CMTM5 CMTM6 CMTM7 CMTM8 CNTF CNTFR COLEC10 COLEC12 CORT CR2 CRABP1 CRABP2 CREB1 CRH CRHR1 CRHR2 CRIM1 CRIPTO CRIPTO3 CRLF1 CRLF2 CRLF3 CRP CSF1 CSF1R CSF2 CSF2RA CSF2RB CSF3 CSF3R CSH1 CSH2 CSHL1 CSK CSPG5 CSRP1 CST4 CTF1 CTLA4 CTSB CTSE CTSG CTSL CTSS CX3CL1 CX3CR1 CXCL1 CXCL10 CXCL11 CXCL12 CXCL13 CXCL14 CXCL16 CXCL17 CXCL2 CXCL3 CXCL5 CXCL6 CXCL8 CXCL9 CXCR1 CXCR2 CXCR3 CXCR4 CXCR5 CXCR6 CYBB CYLD CYSLTR1 CYSLTR2 DAXX DCD DCK DDX17 DEFA3 DEFA4 DEFA5 DEFA6 DEFB1 DEFB103A DEFB103B DEFB104A DEFB104B DEFB105A DEFB106A DEFB106B DEFB107A DEFB107B DEFB108B DEFB110 DEFB112 DEFB114 DEFB115 DEFB116 DEFB118 DEFB119 DEFB121 DEFB123 DEFB124 DEFB125 DEFB126 DEFB127 DEFB128 DEFB129 DEFB130A DEFB130B DEFB131A DEFB131B DEFB132 DEFB134 DEFB135 DEFB136 DEFB4A DEFB4B DES DHX58 DKK1 DLL4 DMBT1 DUOX1 DUOX2 EBI3 ECD ECPAS EDN1 EDN2 EDN3 EDNRA EDNRB EED EGF EGFR EIF2AK2 ELANE ELAVL1 ELN ENDOU ENG EPGN EPO EPOR EPPIN ERAP1 ERAP2 EREG ESM1 ESR1 ESR2 ESRRA ESRRB ESRRG F2R F2RL1 FABP12 FABP2 FABP3 FABP4 FABP5 FABP6 FABP7 FABP9 FAM3B FAM3C FAM3D FAS FASLG FCER1G FCGR2B FCGR3A FCGR3B FCGRT FCN2 FGA FGF1 FGF10 FGF11 FGF12 FGF13 FGF14 FGF16 FGF17 FGF18 FGF19 FGF2 FGF20 FGF21 FGF22 FGF23 FGF3 FGF4 FGF5 FGF6 FGF7 FGF8 FGF9 FGFR1 FGFR2 FGFR3 FGFR4 FGFRL1 FGR FIGNL2 FLT1 FLT3 FLT3LG FLT4 FOS FPR1 FPR2 FSHB FSHR FURIN FYN GAL GALP GALR2 GALR3 GAST GBP2 GCG GCGR GDF10 GDF11 GDF15 GDF2 GDF3 GDF5 GDF6 GDF7 GDF9 GDNF GFAP GH1 GH2 GHR GHRH GHRHR GHRL GHSR GIP GIPR GKN1 GLP1R GLP2R GMFB GMFG GNAI1 GNLY GNRH1 GNRH2 GNRHR GPER1 GPHA2 GPHB5 GPI GPR17 GPR32 GPR33 GRAP2 GRB2 GREM1 GREM2 GRK2 GRN GRP GSK3B GUCA2A GZMB HAMP HBEGF HCK HCST HDAC1 HDGF HDGFL3 HFE HGF HJV HLA-A HLA-B HLA-C HLA-DMA HLA-DMB HLA-DOA HLA-DOB HLA-DPA1 HLA-DPB1 HLA-DQA1 HLA-DQA2 HLA-DQB1 HLA-DRA HLA-DRB1 HLA-DRB5 HLA-E HLA-F HLA-G HMGB1 HMOX1 HNF4A HNF4G HRAS HRG HSP90AA1 HSP90AB1 HSPA1A HSPA1B HSPA1L HSPA2 HSPA4 HSPA5 HSPA6 HSPA8 HTN1 HTN3 HTR1A HTR3A HTR3B HTR3C HTR3D HTR3E IAPP ICAM1 ICAM2 ICOS ID1 IDO1 IFI30 IFIH1 IFITM1 IFNA1 IFNA10 IFNA13 IFNA14 IFNA2 IFNA21 IFNA4 IFNA5 IFNA6 IFNA7 IFNA8 IFNAR1 IFNAR2 IFNB1 IFNE IFNG IFNGR1 IFNGR2 IFNK IFNL1 IFNL2 IFNL3 IFNLR1 IFNW1 IGF1 IGF1R IGF2 IGF2R IGL IKBKB IKBKE IKBKG IL10 IL10RA IL10RB IL11 IL11RA IL12A IL12B IL12RB1 IL12RB2 IL13 IL13RA1 IL13RA2 IL15 IL15RA IL16 IL17A IL17B IL17C IL17D IL17F IL17RA IL17RB IL17RC IL17RD IL17RE IL18 IL18R1 IL18RAP IL19 IL1A IL1B IL1R1 IL1R2 IL1RAP IL1RN IL2 IL20 IL20RA IL20RB IL21 IL21R IL22 IL22RA1 IL22RA2 IL23A IL23R IL24 IL25 IL26 IL27 IL27RA IL2RA IL2RB IL2RG IL3 IL31 IL31RA IL32 IL33 IL33R IL34 IL36A IL36B IL36G IL36R IL36RN IL37 IL38 IL3RA IL4 IL4R IL5 IL5RA IL6 IL6R IL6ST IL7 IL7R IL9 IL9R ILK INHA INHBA INHBB INHBC INHBE INPP5D INS INS-IGF2 INSL3 INSL4 INSL5 INSL6 INSR IREB2 IRF1 IRF3 IRF5 IRF7 IRF9 ISG15 ISG20 ISG20L2 ITGAL ITGAV ITGB2 ITK JAG1 JAG2 JAK1 JAK2 JUN JUND KCNH2 KDR KIR2DL1 KIR2DL3 KIR2DL4 KIR2DS4 KIR3DL1 KIR3DL2 KIR3DL3 KITLG KL KLKB1 KLRC1 KLRC2 KLRC3 KLRC4 KLRD1 KLRK1 KNG1 KRAS LACRT LALBA LANCL1 LAT LBP LCK LCN1 LCN10 LCN12 LCN15 LCN2 LCN6 LCN8 LCN9 LCNL1 LCP2 LEAP2 LECT2 LEFTY1 LEFTY2 LEP LEPR LGMN LGR4 LGR5 LGR6 LHB LHCGR LIF LIFR LILRB3 LIMS1 LMBR1 LMBR1L LOC102724971 LPA LRP1 LRSAM1 LTA LTB LTB4R LTB4R2 LTBP1 LTBP2 LTBP3 LTBP4 LTBR LTF LYN LYZ MALT1 MANF MAP2K1 MAP2K2 MAP3K14 MAP3K8 MAPK1 MAPK14 MAPK3 MAPK8 MAPT MARCO MASP1 MASP2 MAVS MBL2 MC1R MC2R MC3R MC4R MCHR1 MCHR2 MDK MET MIA MICA MICB MIF MLN MLNR MMP12 MMP9 MPL MPO MR1 MSR1 MSTN MTNR1A MTNR1B MUC4 MUC5AC MX1 MX2 MYDGF NAMPT NCK1 NCK2 NCOR2 NCR1 NCR2 NCR3 NDP NDRG1 NEDD4 NENF NEO1 NFAT5 NFATC1 NFATC2 NFATC3 NFATC4 NFKB1 NFKBIA NFKBIB NFKBIE NFKBIZ NFYA NFYB NFYC NGF NGFR NLRX1 NMB NMBR NOD1 NOD2 NODAL NOS1 NOS2 NOX1 NOX3 NOX4 NOX5 NPPA NPPB NPPC NPR1 NPR3 NPY NR0B1 NR0B2 NR1D1 NR1D2 NR1H2 NR1H3 NR1H4 NR1I2 NR1I3 NR2C1 NR2C2 NR2E1 NR2E3 NR2F1 NR2F2 NR2F6 NR3C1 NR3C2 NR4A1 NR4A2 NR4A3 NR5A1 NR5A2 NR6A1 NRAS NRG1 NRG2 NRG3 NRG4 NRP1 NRP2 NRTN NTF3 NTF4 NTS NUDT6 OAS1 OASL OBP2A OBP2B OGFR OGN OLR1 OPRD1 OPRK1 OPRL1 OPRM1 ORM1 ORM2 OSGIN1 OSM OSMR OSTN OXT OXTR PAEP PAK1 PAK2 PAK3 PAK4 PAK5 PAK6 PCSK1 PCSK2 PDCD1 PDF PDGFA PDGFB PDGFC PDGFD PDGFRA PDGFRB PDGFRL PDIA2 PDIA3 PDK1 PDYN PENK PF4 PF4V1 PGC PGF PGLYRP1 PGLYRP2 PGLYRP3 PGLYRP4 PGR PGRMC2 PI15 PI3 PIK3CA PIK3CB PIK3CD PIK3CG PIK3R1 PIK3R2 PIK3R3 PIK3R5 PLA2G2A PLAAT4 PLAU PLAUR PLCG1 PLCG2 PLSCR1 PLTP PLXNA1 PLXNA2 PLXNA3 PLXNA4 PLXNB1 PLXNB2 PLXNB3 PLXNC1 PLXND1 PMCH PML PMP2 PNOC POMC PPARA PPARD PPARG PPBP PPIA PPP3CA PPP3CB PPP3CC PPP3R1 PPP3R2 PPP4C PPY PRDX1 PRDX2 PRF1 PRKCA PRKCB PRKCG PRKCQ PRL PRLH PRLHR PRLR PROC PROCR PROK1 PROK2 PRTN3 PSMB8 PSMC1 PSMC2 PSMC3 PSMC4 PSMC5 PSMC6 PSMD1 PSMD10 PSMD11 PSMD13 PSMD14 PSMD2 PSMD3 PSMD4 PSMD5 PSMD6 PSMD7 PSMD8 PSME1 PSME2 PSME3 PSPN PTAFR PTGDR PTGDR2 PTGDS PTGER1 PTGER2 PTGER3 PTGER4 PTGFR PTGS2 PTH PTH1R PTH2 PTH2R PTHLH PTK2 PTK2B PTN PTPN11 PTPN6 PTPRC PTX3 PYY QRFP R3HDML RABEP1 RABEP2 RAC1 RAC2 RAC3 RAET1E RAET1G RAET1L RAF1 RARA RARB RARG RASGRP1 RASGRP3 RBP1 RBP2 RBP4 RBP5 RBP7 REG1A REG3G RELA RELB RETN RETNLB RFX5 RFXANK RFXAP RHOA RIGI RLN1 RLN2 RLN3 RNASE2 RNASE3 RNASE7 RNASEL ROBO1 ROBO2 ROBO3 RORA RORB RORC RSAD2 RXFP1 RXFP2 RXFP3 RXRA RXRB RXRG S100A1 S100A10 S100A11 S100A12 S100A13 S100A14 S100A16 S100A2 S100A3 S100A5 S100A6 S100A7 S100A7A S100A8 S100A9 S100B S100G S100P S100Z S1PR1 S1PR2 SAA1 SAA2 SBDS SCG2 SCGB3A1 SCT SCTR SDC1 SDC2 SDC3 SDC4 SECTM1 SEM1 SEMA3A SEMA3B SEMA3C SEMA3D SEMA3E SEMA3F SEMA3G SEMA4A SEMA4B SEMA4C SEMA4D SEMA4F SEMA4G SEMA5A SEMA5B SEMA6A SEMA6B SEMA6C SEMA6D SEMA7A SEMG1 SEMG2 SEPTIN7 SERPINA3 SERPIND1 SFTPA1 SFTPA2 SFTPD SH2D1A SH2D1B SH3BP2 SHC1 SHC2 SHC3 SHC4 SKIC2 SLC10A2 SLC11A1 SLC22A17 SLC29A3 SLC40A1 SLIT1 SLIT2 SLPI SLURP1 SOCS1 SOCS3 SOD1 SORT1 SOS1 SOS2 SP1 SPAG11A SPAG11B SPINK5 SPP1 SRC SST SSTR1 SSTR2 SSTR5 STAB2 STAT1 STAT3 STC1 STC2 STING1 SYK SYTL1 TAC1 TACR1 TAFA1 TAFA2 TAFA3 TAFA4 TAFA5 TANK TAP1 TAP2 TAPBP TAPBPL TBK1 TCF7L2 TCHHL1 TEC TEK TFR2 TFRC TG TGFA TGFB1 TGFB2 TGFB3 TGFBR1 TGFBR2 TGFBR3 THBS1 THPO THRA THRB TIE1 TINAGL1 TK2 TKFC TLR1 TLR2 TLR3 TLR4 TLR7 TLR8 TMPRSS6 TMSB10 TMSB15A TMSB15B TMSB4X TMSB4Y TNC TNF TNFAIP3 TNFRSF10A TNFRSF10B TNFRSF10C TNFRSF10D TNFRSF11A TNFRSF11B TNFRSF12A TNFRSF13B TNFRSF13C TNFRSF14 TNFRSF17 TNFRSF18 TNFRSF19 TNFRSF1A TNFRSF1B TNFRSF21 TNFRSF25 TNFRSF4 TNFRSF8 TNFRSF9 TNFSF10 TNFSF11 TNFSF12 TNFSF13 TNFSF13B TNFSF14 TNFSF15 TNFSF18 TNFSF4 TNFSF8 TNFSF9 TOR2A TPM2 TPT1 TRAF3 TRH TRHR TRIM22 TRIM27 TRIM5 TRPC4AP TSHB TSHR TSLP TUBB3 TXK TXLNA TYK2 TYMP TYROBP UBR1 UBXN1 UCN UCN2 UCN3 ULBP1 ULBP2 ULBP3 UMODL1 UNC93B1 UTS2 UTS2B VAV1 VAV2 VAV3 VCAM1 VDR VEGFA VEGFB VEGFC VEGFD VGF VIM VIP VIPR1 VIPR2 VTN WFDC2 WFIKKN1 WNT5A XCL1 XCL2 XCR1 ZAP70 ZC3HAV1 ZC3HAV1L ZYX

Column: 12885_2022_9524_MOESM3_ESM.xls-Sheet1-A_total_of_1105_immune-related_lncRNAs_were_identified_by_co-expression_analysis
Caption: co-expression analysis of known immune-related genes and lncRNAs. Overall, 1105 immune-related lncRNAs (Supplementary File **2**)  Additional file 3. A total of 1105 immune-related lncRNAs were identified by co-expression analysis
Genes (867): A2M ABCC4 ACKR1 ACKR3 ACKR4 ACO1 ACTA1 ACVR1B ACVR1C ACVR2A ACVR2B ACVRL1 ADA2 ADAR ADIPOR2 ADM ADM2 ADRB2 ADRM1 AGER AGT AHNAK AIMP1 AKT1 AKT2 AKT3 AMH ANGPTL2 ANGPTL4 ANOS1 ANXA6 AP3B1 APLN APLNR APOBEC3A APOBEC3C APOBEC3F APOBEC3G APOBEC3H APOD APOM AQP9 ARAF AREG ARG2 ARRB1 ARTN AZGP1 B2M BACH2 BCL10 BCL3 BDNF BECN1 BID BIRC5 BLNK BMP1 BMP2 BMP3 BMP4 BMP6 BMP7 BMP8A BMP8B BMPR1A BMPR2 BPHL BPIFA1 BPIFB1 BPIFB2 BPIFC BRAF BRD8 BST2 BTC BTK C3 C3AR1 C5 C5AR1 C8G CACYBP CALCRL CAMP CANX CARD11 CASP3 CAT CBL CBLB CBLC CCL11 CCL13 CCL17 CCL18 CCL19 CCL2 CCL20 CCL21 CCL22 CCL26 CCL28 CCL3 CCL3L1 CCL4 CCL4L2 CCL5 CCL7 CCL8 CCN1 CCN2 CCN3 CCR1 CCR4 CCR5 CCR7 CCR8 CCRL2 CD14 CD19 CD1A CD1C CD1D CD1E CD209 CD22 CD247 CD28 CD320 CD3D CD3E CD3G CD4 CD40 CD48 CD70 CD72 CD74 CD79A CD79B CD86 CD8A CD8B CDC42 CDH1 CDK4 CHGA CHGB CHIT1 CHP1 CHP2 CHUK CIITA CKLF CLCF1 CLDN4 CLEC11A CMKLR1 CMTM1 CMTM3 CMTM4 CMTM6 CMTM7 CMTM8 COLEC12 CR2 CRABP1 CRABP2 CREB1 CRIM1 CRLF1 CRLF3 CSF1 CSF1R CSF2 CSF2RA CSF2RB CSF3 CSF3R CSK CST4 CTF1 CTLA4 CTSB CTSG CTSL CTSS CX3CL1 CXCL1 CXCL10 CXCL11 CXCL12 CXCL13 CXCL14 CXCL16 CXCL17 CXCL3 CXCL5 CXCL8 CXCL9 CXCR1 CXCR2 CXCR3 CXCR4 CXCR6 CYBB CYLD DAXX DCK DDX17 DEFA5 DEFA6 DEFB1 DEFB4A DEFB4B DES DHX58 DKK1 DLL4 DMBT1 DUOX1 DUOX2 EBI3 ECD EDN1 EDN2 EDNRA EDNRB EED EGF EGFR EIF2AK2 ELAVL1 ELN ENDOU ENG EPGN EPO EPOR ERAP1 ERAP2 EREG ESRRA F2R F2RL1 FABP3 FABP4 FABP5 FABP6 FAM3B FAM3C FAM3D FAS FCER1G FCGR2B FCGR3A FCGR3B FCGRT FGF1 FGF11 FGF12 FGF19 FGF2 FGF3 FGF7 FGFR1 FGFR2 FGFR3 FGFRL1 FGR FLT1 FLT3LG FLT4 FOS FPR1 FURIN FYN GAL GALR2 GAST GBP2 GDF11 GDF15 GHR GMFB GMFG GNAI1 GNLY GPER1 GPI GRB2 GREM1 GRK2 GRN GRP GSK3B GZMB HBEGF HCK HCST HDAC1 HDGF HDGFL3 HFE HJV HLA-A HLA-B HLA-C HLA-DMA HLA-DMB HLA-DOA HLA-DOB HLA-DPA1 HLA-DPB1 HLA-DQA1 HLA-DQA2 HLA-DQB1 HLA-DRA HLA-DRB1 HLA-DRB5 HLA-E HLA-F HLA-G HMGB1 HMOX1 HRAS HSP90AB1 HSPA1A HSPA1B HSPA1L HSPA2 HSPA5 HSPA8 HTR3A ICAM1 ICAM2 ICOS IDO1 IFIH1 IFITM1 IFNAR1 IFNAR2 IFNGR1 IFNGR2 IFNK IGF1R IGF2 IGF2R IGL IKBKB IKBKE IKBKG IL10RA IL10RB IL11 IL11RA IL12RB1 IL12RB2 IL13RA1 IL13RA2 IL15 IL15RA IL16 IL17RA IL17RB IL17RC IL17RD IL17RE IL18 IL18R1 IL1A IL1B IL1R1 IL1R2 IL1RAP IL1RN IL20 IL20RA IL20RB IL21R IL22RA1 IL23A IL24 IL27RA IL2RA IL2RB IL2RG IL31RA IL32 IL33 IL33R IL34 IL36A IL36B IL36G IL36R IL36RN IL38 IL3RA IL4R IL6 IL6R IL6ST IL7 IL7R ILK INHBA INHBB INPP5D INSR IREB2 IRF1 IRF3 IRF5 IRF7 IRF9 ISG15 ISG20 ISG20L2 ITGAL ITGAV ITGB2 ITK JAG1 JAK1 JAK2 JUN JUND KDR KITLG KRAS LANCL1 LCK LCN1 LCN2 LCP2 LEPR LGMN LGR4 LGR5 LGR6 LIF LIFR LILRB3 LIMS1 LMBR1 LMBR1L LOC102724971 LRP1 LRSAM1 LTB LTB4R LTB4R2 LTBP2 LTBP3 LTBP4 LTBR LTF LYN LYZ MALT1 MANF MAP2K2 MAP3K14 MAP3K8 MAPK1 MAPK14 MAPK3 MAPK8 MARCO MASP1 MAVS MC1R MDK MET MIA MICB MIF MMP12 MMP9 MR1 MSR1 MUC4 MUC5AC MX1 MX2 MYDGF NAMPT NCK1 NCK2 NCOR2 NDRG1 NEDD4 NENF NEO1 NFAT5 NFATC1 NFATC2 NFATC3 NFATC4 NFKB1 NFKBIA NFKBIB NFKBIE NFYA NFYB NFYC NGF NGFR NLRX1 NMB NOD1 NOD2 NOS1 NOS2 NOX4 NPPC NPR1 NPR3 NR1D1 NR1D2 NR1H2 NR1H3 NR2C1 NR2C2 NR2F1 NR2F2 NR2F6 NR3C1 NR4A1 NR4A2 NR4A3 NR5A1 NR6A1 NRAS NRG1 NRP1 NRP2 NRTN NTF3 NTF4 NTS OAS1 OASL OGFR OGN OLR1 OSGIN1 OSM OSMR PAEP PAK1 PAK2 PAK4 PCSK1 PCSK2 PDCD1 PDGFA PDGFB PDGFC PDGFD PDGFRA PDGFRB PDGFRL PDIA2 PDIA3 PENK PGF PGLYRP3 PGLYRP4 PGRMC2 PI15 PI3 PIK3CA PIK3CB PIK3CD PIK3CG PIK3R1 PIK3R3 PIK3R5 PLA2G2A PLAAT4 PLAU PLAUR PLCG1 PLCG2 PLSCR1 PLXNA1 PLXNA2 PLXNA3 PLXNB1 PLXNB2 PLXNB3 PLXNC1 PLXND1 PML PNOC POMC PPARA PPARD PPARG PPBP PPIA PPP3CA PPP3CB PPP3CC PPP3R1 PPP4C PRDX1 PRDX2 PRF1 PRKCA PRKCB PRKCQ PROC PROCR PSMB8 PSMC2 PSMC3 PSMC4 PSMC5 PSMC6 PSMD10 PSMD11 PSMD13 PSMD14 PSMD2 PSMD3 PSMD4 PSMD5 PSMD6 PSMD7 PSMD8 PSME1 PSME2 PSME3 PSPN PTAFR PTGDS PTGER2 PTGER4 PTGS2 PTH2R PTHLH PTK2 PTK2B PTN PTPN11 PTPN6 PTPRC PTX3 RABEP1 RABEP2 RAC1 RAC2 RAC3 RAET1E RAET1G RAET1L RAF1 RARA RARB RARG RASGRP3 RBP1 RBP4 RBP5 RBP7 RELA RELB RFX5 RFXANK RFXAP RHOA RIGI RNASE2 RNASE7 RNASEL ROBO1 ROBO3 RORA RORC RSAD2 RXRB S100A1 S100A10 S100A11 S100A12 S100A13 S100A14 S100A16 S100A2 S100A3 S100A5 S100A6 S100A7 S100A7A S100A8 S100A9 S100B S100P S1PR1 S1PR2 SAA1 SBDS SCG2 SCGB3A1 SCT SDC1 SDC2 SDC3 SDC4 SECTM1 SEM1 SEMA3A SEMA3B SEMA3C SEMA3D SEMA3G SEMA4A SEMA4B SEMA4C SEMA4D SEMA4F SEMA4G SEMA5A SEMA6A SEMA6B SEMA6C SEMA6D SEMA7A SEPTIN7 SFTPD SH2D1A SH2D1B SH3BP2 SHC1 SHC2 SKIC2 SLC11A1 SLC22A17 SLC29A3 SLC40A1 SLIT2 SLPI SLURP1 SOCS1 SOD1 SOS1 SOS2 SP1 SPINK5 SPP1 SRC SST SSTR5 STAT1 STAT3 STC1 STC2 STING1 SYTL1 TAFA5 TANK TAP1 TAP2 TAPBP TAPBPL TBK1 TCF7L2 TEC TEK TFR2 TFRC TGFA TGFB1 TGFB2 TGFB3 TGFBR1 TGFBR2 TGFBR3 THBS1 THRA THRB TIE1 TINAGL1 TK2 TKFC TLR1 TLR2 TLR3 TLR4 TLR8 TMSB10 TMSB15A TMSB4X TMSB4Y TNC TNF TNFRSF10A TNFRSF10B TNFRSF10C TNFRSF11A TNFRSF11B TNFRSF12A TNFRSF13C TNFRSF14 TNFRSF17 TNFRSF18 TNFRSF19 TNFRSF1B TNFRSF21 TNFRSF25 TNFRSF4 TNFRSF8 TNFRSF9 TNFSF10 TNFSF11 TNFSF12 TNFSF13 TNFSF13B TNFSF15 TNFSF18 TNFSF4 TNFSF9 TOR2A TPM2 TPT1 TRAF3 TRH TRIM22 TRIM27 TRIM5 TRPC4AP TSLP TXLNA TYK2 TYMP TYROBP UBR1 UBXN1 UCN UCN2 UCN3 ULBP1 ULBP2 ULBP3 UNC93B1 VAV1 VAV2 VAV3 VCAM1 VDR VEGFA VEGFB VEGFC VGF VIM WFDC2 WNT5A XCL1 XCL2 ZAP70 ZC3HAV1 ZC3HAV1L ZYX
